Paper: PMC4287400
Source: Rummagene, which extracts columns of genes from supplementary tables. Genes are given as human symbols even where the study used another organism, and not in the table's order.

Column: v1.xml-Table_1-Gene
Genes (13): BGLAP, BMP2, BMP4, GAPDH, GREM1, IBSP, ITGA1, ITGA2, ITGA5, ITGAV, ITGB1, ITGB3, NOG
